Source: Rummagene, which extracts columns of genes from supplementary tables. Genes are given as human symbols even where the study used another organism, and not in the table's order.

Genes (7): AKT1, CD63, CD81, CD9, GAPDH, HSPA1A, NACC1
Column: 12967_2022_Article_3422.nxml--Name
Caption: these 5 candidate genes, NACC1 had the largest fold of upregulation in OC (Table **3**)  Differential expression of candidate genesRBBP8PARD6BRTN2TPM3NACC1

Genes (5): NACC1, PARD6B, RBBP8, RTN2, TPM3
Column: 12967_2022_Article_3422.nxml--Gene_symbol
Caption: these 5 candidate genes, NACC1 had the largest fold of upregulation in OC (Table **3**)  Differential expression of candidate genesRBBP8PARD6BRTN2TPM3NACC1

Paper: PMC9172103
